Paper: PMC12399719
Gene lists read by software from the paper's tables and supplementary files (Rummagene). Names were converted to human gene symbols, whatever the organism studied; row order is not kept.

Column: 10822_2025_Article_622.nxml-Table_5-ALDH_isoforms
Genes (5): ALDH7A1, ALDH1A2, ALDH1A3, ALDH1A1, ALDH3A1
